Paper: PMC1995613
Source: Rummagene, which extracts columns of genes from supplementary tables. Genes are given as human symbols even where the study used another organism, and not in the table's order.

Column: 1471-2350-8-S1-S1.nxml--IN_NEAR_gene
Caption: of SNPs, most results that are considered statistically significant by a conventional p < 0.0**5**  Associations achieving nominal genome wide significance, p < 5*10-8 across the 17 phenotype working groupsFCER1A, OR10J3OR10J1CRPCST9L|CST9|CST3ZMAT4PDE4DCDH4F7
Genes (6): PDE4D, CDH4, F7, OR10J1, ZMAT4, CRP
